Paper: PMC5658167
Gene lists read by software from the paper's tables and supplementary files (Rummagene). Names were converted to human gene symbols, whatever the organism studied; row order is not kept.

Column: pone.0187150.s002.docx-0-Gene_symbol
Caption: genes as significantly (q<0.05) differentially expressed in meningiomas compared to normal meninges (Fig 2). **S2 Table**  Overexpressed genes in canine meningioma.(DOCX)  Click here for additional data file
Genes (39): IRF6, WNT5A, BMPER, AMDHD1, ADGRD1, CTSE, PAMR1, STXBP6, MEDAG, PDPN, EGR1, VWA5A, RIMS1, LPAR3, ZFP36, PERP, MYC, FOS, FOSB, AMPD3, NOL4, UPK3B, GEM, KLKB1, ZC2HC1C, TF, MIMS2, NR4A1, CHGA, MYRF, CTPS1, DACT2, MYBL1, KLF5, DMXL2, COMP, GJB2, ERMP1, BMPR1B

Column: pone.0187150.s003.docx-0-Gene_symbol
Caption: lists the 42 genes significantly overexpressed in the meningiomas compared to the controls and **S3 Table**  Underexpressed genes in canine meningioma.(DOCX)  Click here for additional data file
Genes (80): CCDC80, THBS1, COL8A1, PDGFRL, DYSF, ARHGEF15, CALCRL, PTGIR, ESAM, CRISPLD2, TLL1, PIK3R1, MGLL, LIMCH1, GM2A, PREX2, NOS3, TM4SF18, MYO1E, LAMC3, SPTBN5, ARAP3, SYNPO2, KALRN, FAM180A, PALD1, PECAM1, MMRN2, FBLN2, CYYR1, GAS6, FRZB, CD93, SFRP1, DAAM2, TIE1, PTCH2, AMOT, GASK1B, SHE, APOD, ADCY2, STC2, IGFBP6, ECE1, FMOD, ETS1, NOTCH3, MCAM, KITLG, TINAGL1, MCF2L, EMCN, CILP2, COL16A1, APOE, KANK3, P3H3, ABCA8, ADAMTSL1, MYCT1, AQP1, FHL5, FLT1, ACTC1, MYOC, COL14A1, CPZ, PRKD1, MYH11, PLVAP, DRP2, RCN3, TEK, OLFML3, SCN7A, FMN2, CACNA2D2, PTPRB, ZFHX4
